Paper: PMC12816176
Gene lists read by software from the paper's tables and supplementary files (Rummagene). Names were converted to human gene symbols, whatever the organism studied; row order is not kept.

Column: fchem-13-1713765.nxml-TABLE_1-Gene_name
Genes (8): AKT1 ALB EGFR ESR1 HIF1A HSP90AA1 MMP9 SRC

Column: fchem-13-1713765.nxml-TABLE_1-Protein_name
Genes (5): AKT1 ALB EGFR ESR1 MMP9
